Paper: PMC12528619
Gene lists read by software from the paper's tables and supplementary files (Rummagene). Names were converted to human gene symbols, whatever the organism studied; row order is not kept.

Column: 10162_2025_1006_MOESM1_ESM.xlsx-Supplementary_Table_S1-Supplementary_Table_S1_-_Tailored_List_of_Genes_and_Proteins_Used_to_Filter
Genes (15): GJB2, TIMCC, DTNA, PRKCB, DPT, SLC6A7, STRC, TECTA, MYO7A, GUSB, HMX2, LSAMP, OTOG, SEMA3D, COCH

Column: 10162_2025_1006_MOESM1_ESM.xlsx-Supplementary_Table_S1-Unnamed_13
Genes (82): CTXN3, PTMS, NDRG3, PLIN4, POU3F3, SRGN, ENAH, JUND, CD81, QPCT, SKP1, CYSTM1, EPHX1, BRI3, CSRP1, CTSL, ARHGAP29, GNG11, UBXN1, TNS1, CDKN1A, GABARAPL2, PLPP3, MRPS6, AHNAK, KIF5B, TSC22D3, ISYNA1, DUSP1, GLUL, ACSL3, ANXA5, ACTN1, ATP1A2, EFHD1, TP53I11, SMIM14, HSPA1A, TSPAN15, NUDT4, CLU, GSN, SAT1, LAMP1, CD82, SLC2A1, PLAAT3, SREBF1, CDKN1B, NIBAN2, S100A13, TMEM256, ATP1B3, AIF1L, INSIG1, GSTM1, RAPGEF3, LCTL, EIF1, RNF152, FAT2, CEBPB, ACKR3, BAG1, SELENOM, RHOC, PPP1R1A, S100B, APOD, PERP, ANXA3, CDKN1C, TALDO1, C19orf33, PPIA, XPNPEP1, SCD, H1-2, TSPAN8, MORF4L1, CITED4, BECN1

Column: 10162_2025_1006_MOESM1_ESM.xlsx-Supplementary_Table_S1-Unnamed_16
Genes (20): GJE1, GJC1, GJB1, GJD4, GJB7, GJB3, GJB2, GJA5, GJB5, GJC2, GJD3, GJA8, GJA4, GJB4, GJC3, GJA1, GJA3, GJB6, GJD2, GJA9

Column: 10162_2025_1006_MOESM1_ESM.xlsx-Supplementary_Table_S11-Supplementary_Table_S11_-_Possible_Transcription_Factors_according_to_CollecTRI; 10162_2025_1006_MOESM1_ESM.xlsx-Supplementary_Table_S11-Unnamed_5
Genes (108): RELA, ATF1, NFKB1, ZEB2, TCF3, POU5F1, JUND, NR1D1, PRDM4, TWIST1, RARB, EWSR1, ZNF250, FOXA2, PRDM16, JUN, USF2, MAF, SMAD3, MBD1, SRF, FOSL2, BHLHA15, NFKB2, ZNF699, CTNNB1, HOXA1, ZNF263, NFYB, ZGLP1, SP1, TBX18, STAT3, DLX5, HNF4A, ID1, TBX15, TP63, TFAP2A, NR0B1, HMGA2, SNAI1, ZNF219, RELB, NFIA, NR4A3, SMAD4, FOXF1, HNF1B, CEBPG, THRA, MYB, MYBL2, REL, LHX2, SOX10, NKX3-1, PPARG, ZEB1, NANOG, SMAD2, CTCF, NONO, IRX3, SP3, USF1, FOS, ERG, NFATC4, NKX2-1, NR2C2, MYC, CEBPB, NFIC, NFIX, JUNB, TP53, YBX1, SPI1, ESR1, SFPQ, NFYA, TBX3, RUNX2, MYOG, NR1I2, APEX1, NRG1, PHF5A, SOX9, ESRRB, FLI1, DNMT1, HIF1A, AR, SKIL, FOXP1, SP7, STAT2, HOXA7, MYOD1, PGR, PAX3, FOXO3, ZBTB14, TBX2, NKX2-5, MITF
